Paper: PMC11365203
Gene lists read by software from the paper's tables and supplementary files (Rummagene). Names were converted to human gene symbols, whatever the organism studied; row order is not kept.

Column: 12943_2024_Article_2096.nxml-Table_2-Type
Genes (12): AREG, IGFBP4, MMP3, IGFBP3, CCL2, MMP1, CXCL1, ANGPTL2, STC1, CXCL11, GDF15, NAMPT
